Paper: PMC6138385
Gene lists read by software from the paper's tables and supplementary files (Rummagene). Names were converted to human gene symbols, whatever the organism studied; row order is not kept.

Column: pone.0204123.s007.docx-0-Table_S7_Frequency_of_top_ranked_genes_selected_from_each_of_the_preprocessing_pipelines_by_univariate_Cox_proportional_hazard_models
Caption: accuracy and HRs (Fig 5A), and a subset of genes overlapped across multiple signatures (**S7 Table**)  Frequency of top ranked genes selected from each of the preprocessing pipelines by univariate Cox proportional hazard models.(DOCX)  Click here for additional data file
Genes (50): ABCC5, ASPM, AURKA, BIRC5, BUB1, BUB1B, CCNA2, CCNB2, CCNE2, CDC20, CDK1, CDKN3, CENPF, CENPU, CEP55, CMC2, CXCL12, DLGAP5, DTL, E2F8, ECT2, ESPL1, FANCI, FOXM1, GINS1, GTSE1, IGF1, KIF14, KIF18A, KIF20A, KIF23, KIF2C, KIF4A, MAD2L1, MELK, MKI67, MYBL2, NCAPG, NDC80, NUSAP1, PRC1, RACGAP1, RAD51AP1, RRM2, SHCBP1, SIK3, SPAG5, TOP2A, TRIP13, UBE2C

Column: pone.0204123.s007.docx-0-Table_S7_Frequency_of_top_ranked_genes_selected_from_each_of_the_preprocessing_pipelines_by_univariate_Cox_proportional_hazard_models_2
Genes (50): ADGRG1, APOBEC3B, AURKB, C3, CDC45, CDC6, CENPA, CENPE, CENPM, CENPN, CX3CR1, DIXDC1, DONSON, DSCC1, EPHX2, EXO1, EZH2, FEN1, FRZB, HJURP, KIF11, KIF18B, LAMA2, MCM10, MCM2, MCM6, MFAP4, NCAPH, NEK2, NTRK2, OIP5, ORC6, PGK1, PSMD2, PTTG1, RAD51, RFC4, SETBP1, SPARCL1, SQLE, STIL, STK26, TACC3, TIMM17A, TK1, TPX2, TTK, TUBA1B, TXNIP, ZFP36L2

Column: pone.0204123.s007.docx-0-Table_S7_Frequency_of_top_ranked_genes_selected_from_each_of_the_preprocessing_pipelines_by_univariate_Cox_proportional_hazard_models_4
Genes (49): ALG3, ANP32E, ARHGEF12, CCNE1, CDC25A, CDCA3, CKS2, CSE1L, CTSV, DPM1, EMCN, ENPP2, FBLN5, FBXO5, FBXW4, GTPBP4, HLA-E, HMMR, HPSE, HSP90AA1, INPP1, ITM2A, JCHAIN, KCTD12, KIF15, LRIG1, MIS18A, N4BP2L1, NUP155, PCLAF, PDGFD, PGR, PIMREG, PLK4, PSMA7, RAI2, SLC19A1, SMARCA2, SMYD2, SPC25, STARD13, STMN1, SYNE3, TIMELESS, TROAP, TSPAN7, TUBA1C, UBE2A, VPS41

Column: pone.0204123.s007.docx-0-Table_S7_Frequency_of_top_ranked_genes_selected_from_each_of_the_preprocessing_pipelines_by_univariate_Cox_proportional_hazard_models_6
Genes (49): AQP1, ARID5B, ARPC5L, CCT2, CD1C, CD200, CDCA8, CENPI, CH25H, CREBL2, CYBRD1, DIRAS3, DNAJC9, DNMT3B, DSN1, E2F1, ENTPD1, EPB41L2, FAS, GINS2, GINS3, HDHD5, IDI1, JADE2, JPT1, KPNA2, MAGOHB, MARF1, MMP1, MPC2, MTUS1, NDUFS6, NMU, NQO1, OMD, PGAM1, PWP2, RECQL4, SDS, SELENOP, SKP2, SLIT2, SPATA6, SRSF5, STAT5B, TGFB3, TUBB4B, ZDHHC13, ZWINT
